Paper: PMC10240460
Source: Rummagene, which extracts columns of genes from supplementary tables. Genes are given as human symbols even where the study used another organism, and not in the table's order.

Column: 12864_2023_9390_MOESM2_ESM.xlsx-Table_S3-Unnamed_3
Caption: Most breed-specific SNPs were in non-coding regions (98.93%, Table S**1**)  Additional file 2: Table S1. Breed-specific SNP distribution by breed and by variant category. Table S2. Genomic regions with at least 40 breed-specific SNP signature from the single breed. Table S3. Detailed information of SNPs exclusively shared by breed-pairs. Table S4. Breed-specific INDEL distribution by breed and by variant category. Table S5. Breeds with breed-specific large STR expansions. Table S6. SNP based genetic signatures distribution across 76 breeds. Table S7. Breed similarity matrix based on shared SNP signatures. Table S8. Breed-pair list sorted by SNP signature similarity score. Table S9. Number of SNP signature within X chromosome pseudo autosomal region. Table S10. Breed history information of the 76 breeds. Table S11. GS-based similarity analysis of the 23 dogs. Table S12. Information of four nonsense BSGS loci for validation. Table S13. Sanger sequencing results for five additionally collected samples. Table S14. Correlation between SNP, INDEL and STR based GS similarity scores. Table S15. Top five breeds similar to French Bulldog according to SNP based GS similarity score. Table S16. Biological pathway annotations of highlighted breed-specific functional structures
Genes (93): RBFOX1 SEL1L3 SEPTIN7 AREG COL25A1 ABLIM1 CHAT ST6GALNAC3 HCN1 GPR84 ZG16B RABGAP1L CDIP1 PPP2R2C LRP1B DOCK5 VMA12 SACM1L HERC1 DUSP22 CRB2 PEPD NEIL2 TSGA10 ASTN2 GPAM HMGA2 NAALADL2 RPS6KA2 RFFL ZNF385B LRMDA ELOB SRRM2 PCLO PIP4P2 BECN2 CITED1 MTHFD1L CXCR6 SDR42E2 PRDM15 SH2D7 NSMCE2 CNTN6 DNAI1 CCR9 UBALD1 ARID3C PRSS33 ADAP1 ERCC6 ERCC6L PARG RIMBP2 TTC28 TAFA1 DNAH3 KLF9 LRRC4C LAMC1 SEL1L2 PIPOX MOB3B CNTFR KCNK12 SGCD ADAMTS7 CACNA1A EARS2 SAMD8 TIGD7 DNAJA4 PDZK1IP1 MAN2B2 RBBP6 DNM3 PKMYT1 VWA2 FYCO1 MYO18A ATP2C2 CNR1 UBFD1 SPOCK3 DPP6 PKHD1 PHLPP1 PHACTR3 CACNA2D3 CA3 MCF2L CTSH

Column: 12864_2023_9390_MOESM2_ESM.xlsx-Table_S16-Unnamed_1
Genes (36): NCKAP5 TOGARAM2 UBN1 CAPN15 SLMAP KLKB1 SLC2A9 JSRP1 ANKRD53 ARHGEF12 SLX4 CEP162 STAR GPR63 KDELR2 SLAMF8 PIK3AP1 LTBP2 RAB44 CLEC14A LMBR1L CEP152 LOXHD1 MAEL EIPR1 TMEM71 PUS7 TENT5A NIBAN3 ZKSCAN5 OTOGL SIPA1L1 IFT140 RP1L1 BTBD8 ZBTB21

Column: 12864_2023_9390_MOESM11_ESM.txt--Overlapping_gene_s
Caption: blocks and analyzed distribution of these blocks by genetic signature density (Fig. 2, Data S**9**)  Additional file 11: Data S9. Detailed list of 10-kb-long genomic block with enriched SNP GS signals. This is the summarized data used for generating Fig 2. Information on genes overlapped with each highlighted 10kb block was presented in the last column
Genes (1552): KRTAP11-1 MGAT5 COL17A1 SERPINA5 NDUFA8 SLC37A4 EYS ARMC9 OBP2B EXT2 NRXN3 OPRM1 SYTL2 ADAMTS7 NPAS3 XKR4 SPTA1 NYAP2 KANSL1L BNIP5 KCNH1 FGF14 GRIN2B IGFBP2 ADAT1 UBASH3A DISC1 KATNIP APBB2 SIRPA AK9 TBX19 CHPT1 TRABD2A PLSCR4 F5 TRPM6 ATP2C2 TMF1 HSP90B1 MOGAT2 CSMD3 FRMD4B GRXCR1 BEST3 CYRIB MEGF8 FHOD3 TPRG1 PLEKHA7 ARHGAP25 VRK1 FAM227B RASGRP3 NBN ZNF804B ANK3 GJA5 PPFIA2 NLRC4 HSPBAP1 OR5D18 FBXO48 CRISPLD2 MIPEP SPATA13 CEP162 DPP6 PTPRG BBOX1 ARSG CSMD2 MEI4 ODR4 EYA2 NFASC TRPC5 OR5B3 MITF ITPRID1 RAP1GAP2 ITIH4 PRELID3A SORCS1 DST UNC13C EVC2 LAMC3 ASCC3 KCNH8 INTS1 SLC7A14 HMCN2 IGFBP5 ARK2C BTBD16 DNAH8 NEGR1 CDKN2B RAPGEF5 ST6GALNAC5 SLC37A1 CBLB EGFR GRM7 TECTA SEMA3C MGAM2 TRIM38 LRP1B SCAI MTCL3 MGMT CAPN13 RPAP3 TLL1 ITGA11 PCLO VANGL1 BST1 SNTG1 SLC13A1 TPD52 OR5T2 ADAM2 ABTB3 ASRGL1 CFAP43 WIPF1 SLC27A6 BACH1 MXRA7 PIEZO2 CYP2A7 NLGN4X PIP5K1B LMBRD1 ARPP21 SHPK GPR63 CMTM7 PATL1 ADAMTS20 CEP135 FBXO34 KSR1 SGCD CDH4 TTK SPATS1 ADRA1A UTRN GPM6A GSDME ASNS PRDM11 NCS1 RAB4A TMEM170B KCNMB2 C8A EYA1 CDH9 SYT9 OTOF PKHD1 TPR TOGARAM2 PRR5L LTBP1 SERINC5 COL15A1 LUZP2 CTNND2 CNTNAP5 DLGAP2 SYTL5 AADAC REEP1 ST3GAL4 OCA2 ASPHD2 SAG SNTB1 MAP2 INTS14 ZMAT4 PDC CFAP69 RPS6KA2 WARS1 RCN1 ATP10A ALK CLIC4 CPD FAM20A PRKN SLCO3A1 ABCA1 LRSAM1 C1QTNF2 USH2A NHSL1 DHX32 PTGFRN ADCYAP1R1 AFAP1L2 GPAT4 KRT71 SP100 MINDY4 ASTN2 EPHB2 NCKAP5 CDH8 SLC35F4 GRB14 PALS1 ITIH3 PPP3R1 ACTRT2 TAF8 GUCY2C DEFB118 KCNK2 BRINP3 EMC1 TMEM163 NRXN1 SNPH SHANK2 EPB41L3 TLN2 URB1 EIF2AK3 LIPC GNPTAB CDKL4 CSN2 SCUBE1 ANAPC1 CCDC86 IQSEC1 EDNRA AQP9 AFAP1 INPP5D ZDHHC3 TNNI3K MYO16 GRIA4 MYO18B FGF12 ST6GAL2 GNAT3 GKN2 SNX25 CD300E CAMK1D DOK6 TSPAN18 DOCK6 ZNF385B PLD5 SLC15A2 PTPN13 STS MRPL1 NCAM2 SLC49A4 PARP9 KIF5C CCDC127 EGF SLC5A12 ARSH LRP11 LEPROT HDAC11 ANKMY1 HHAT EXOC6B SERPINA9 PRL COL14A1 PLEKHM1 NUP54 UBASH3B CAPZB CROT KNDC1 ITPR1 TNIP2 AQP8 ARHGAP29 DEFB113 VAV3 AOAH PRKRA ABCC11 OR5K1 MBTPS1 GNAL C6 LSM1 NIPAL1 CACNA1B TTC39C MME PPP1R14C IFNAR1 ZNF423 GABBR2 PER3 SHISA6 TDO2 C1QTNF7 GRIP1 CD44 CLDN11 OSBP RNF182 ALG6 PCK1 MORC1 CCR6 SMAD6 PADI4 FHL2 KCNJ6 TMEM150C F8 PNLIPRP2 LGALS12 PKD1L2 ITGA8 OR11H12 FAM3B H2BC1 PTGER3 POT1 PDE4B PLA2G4A PUS7L LSAMP CCSER1 HPSE2 SERPINA3 COPA TFF1 TMEM123 XYLT1 FAM149A EDAR PERP CHL1 SLC9C1 OR51L1 CTXND1 RHPN2 RCAN2 GADL1 OAS2 GALNT14 PKHD1L1 THSD7B FH NRG3 CRYZL1 CFAP299 AAK1 NEB IL16 TMPRSS15 EOMES CDH26 MLANA SMCO2 SPAG16 KLHL31 ALDH9A1 PARD3B SMIM7 PDE11A SNRNP200 SLC6A11 DCDC2 CXCL13 CLSTN2 RAB11FIP4 FBXL7 KCNQ3 SLC45A2 PUS7 ZNF565 ADARB2 OR5L1 ENTREP1 MARCHF4 LRMDA OR52E1 PRICKLE2 SPATA6L GJA8 DPYSL5 CALCRL ACSBG2 UNC93A TMEM132C NECAB1 EVC NXNL2 GABRA2 SPATA18 TGM6 CACNA2D1 ARHGEF10 VWA3A OR3A1 OR10A6 PAPPA CRISPLD1 SLC2A9 ADAM7 ZPLD1 C9 CCDC146 CORO2B RSPH1 IGSF21 CLEC2B SYNE3 NPC1 COL25A1 TG MAMDC2 CYP7B1 LMCD1 DNER LPIN1 ANKRD42 CSF2RA IP6K3 PLCB1 SCIN CDH10 GPAT3 HS3ST5 CSF1R TRPM3 COMMD1 GSAP DHRSX SELPLG PLA2G5 LEO1 LOXL2 SV2B SLC15A5 ADCK1 FAM135B BMP7 DEFB119 NELL1 OXR1 PTPRO BRINP2 PAQR5 SHROOM2 SLC2A13 TOX OR1L8 ABCB4 ADAMTS18 SARDH P2RY8 ANO2 DCDC2C USP20 SRRD C8B DYSF ADGRG7 LNP1 LDHC CRYBG1 FSTL5 TFIP11 MAP3K7CL TINAG TRAPPC12 TXNDC2 TRPM8 SCN8A SMARCD3 PPM1L CSMD1 ZCWPW1 ANTXR1 SLC2A12 B4GALT5 DGKB NTRK3 NWD2 TBC1D30 GSG1L UMODL1 MS4A15 ACKR3 SNX7 SCD5 CEP164 ZNF215 IRAK4 MMP7 HADHB PPP2R5C THSD7A SEMA3A KIAA0040 ARSL SMARCAL1 APBA2 MANBA CEP89 BMPER CPNE8 BSPH1 DPP10 GALNT18 MCTP1 CLVS1 ZNF521 SLC14A1 TEX55 TENM4 GATB ANKRD29 SLC44A5 DLC1 PRKX GRIK4 CHID1 PRKG1 HLA-DRB1 NT5DC3 NALF1 MAGI1 MYOM3 EPM2A NKX3-2 TNS1 PUDP EPHA4 PLCB4 TTLL7 OR4B1 KLHL20 LNX1 MUC4 CAPN8 TTC39B COL26A1 SMYD1 MTMR7 EPHB1 PILRA STAMBPL1 COLGALT2 CALM2 ARSB VWA5B1 RASGEF1B ARNT2 FBXO25 CNTN3 CD200R1L TXK CCR9 SLC17A8 CADPS2 PTPRQ GMCL1 DOCK2 DENND4A RAP1GDS1 ANO4 OSBPL6 HS3ST1 CC2D2A EFCAB11 GUCY1A1 ZMAT5 TMEM132D LRRC8C NRSN1 ESRRB FMNL2 NPHP4 CDH13 KRT78 ASB2 PNPLA4 RASSF6 GPR31 FHAD1 OR2D2 KRT4 NOD2 FXN SSUH2 RBFOX1 SLC2A10 TENM1 PDE10A EPHX2 RGS10 FRAS1 COMMD9 CLIC6 SLC9A3 EFR3B DAB2IP APP DACH2 ITK CCDC91 MPDZ MPC2 SLC5A1 LRRTM4 ECT2L REG3A CACNA1E IFFO2 SPAG11B NOL4 CXADR CPQ NPHP1 LAPTM5 SCML4 SLFN5 TAFA4 CDH19 NOS1 GK2 USP9X CYP24A1 SMOC2 CD96 SH3D19 ARHGAP18 ANO1 CLNK NAAA CORIN ENPEP GFRA2 CAST GBA3 TRARG1 VAT1L SLC22A13 SGPP2 KRT84 OR13C8 BANK1 GAS6 KDM5C ABHD12B MAN1C1 BAG1 DUXB GC SERPINI2 GABRA5 LIPT1 TEX36 PLS1 NRG1 SPIRE1 CA10 VEGFC DEFB112 SEMA3D CPED1 RAB31 FER1L6 SLC6A5 KIAA0825 SCARA5 ADGRD1 ARSF SQOR LIPF ABCC9 ADGRB3 SYNPR MYH14 PHACTR1 AKAP6 PCDH7 IQGAP2 SFXN5 HK2 GALNTL6 KLHL1 VWA3B OTOGL COBL ARHGEF7 KCNH7 JPH3 SYT14 ARL6IP5 BPIFB4 BMPR1B GPC5 DRC11 DMGDH ZNF383 CENPU WNT2 ATP2A3 CD38 PRDM8 IL1RAPL2 LRRIQ3 TMEM181 KCNIP3 GRIN3A MECOM PVR GOT1L1 KYNU KRT25 SYK SPARCL1 CRMP1 GUCY1A2 SUCNR1 PARVA SRSF6 TPD52L1 SNX30 SNCA PPARGC1A CHD1L CABP7 KCNT2 ERN1 MMP16 SYT1 CLIP2 NKX2-6 SCN7A SPOCK1 RGS7 ACTR5 B3GALT1 TESPA1 FLT3 TSLIG3B TACC2 HELQ KRT9 TRPV1 GHR SMYD3 PFDN4 CPVL ARHGAP24 ALG13 FRMD3 KCNV2 ATP8A1 VAV2 UBXN8 MS4A2 ARHGAP15 PTPRN2 SLC25A48 DOCK1 DCDC1 TMC1 ADAM18 CSTA EPHA5 TTLL9 PCDH15 FRMD4A CHRNA1 STPG2 PKP2 SLC12A8 ANTXR2 CCR7 CDH18 TMEM63C RASGRF1 LRRK2 CBLN4 ESRRG CYP1A2 SLC19A1 CPNE4 ATP11A BNIP1 EAF2 ANO3 RELN DEFB109B MGST3 GRIK2 GRAMD1B SERAC1 TMEM178B NELL2 PTGFR MYO1D OSTM1 IFNLR1 RXRA ALDH1L2 ADGRL4 SDK2 ATXN7L1 TRIM22 PMEPA1 GPR39 GRM1 CRYGB PLAAT3 TRPM1 LIPA VPS26C PRMT6 MLIP DNAH7 LIPK TPCN1 THUMPD2 TP63 HS3ST4 IGSF5 MPPED2 AGBL1 DEFB129 STK39 TGFBRAP1 GRM3 CADPS DOCK5 LRRC69 ATE1 KRT75 ST6GALNAC3 LCT ASIC2 RAMP1 BICD1 NT5DC1 SLC35D4 SLCO5A1 SLC29A2 TMX3 GLRB BCR LZTS1 HCCS MYO1H SDC2 HSPA12A NPAS2 TSHZ2 PTPN3 OTOP1 WLS MC3R COL24A1 CERKL GINS3 ADGRF5 SEPTIN10 KRT5 WIPI1 RBP2 SCRN3 TBC1D1 RGSL1 GIPC2 IFRD1 ESYT3 NKAIN3 DNAH11 CDH23 PLEKHG7 LCMT1 DEFB116 TNFSF8 THBS2 MYO5A PCDH9 NELFCD FPGT GALK2 PATE2 DLG2 NEK11 CTNNA2 BCAS1 PLD1 CD300A HTR1E HERC6 LCA5L PTH2R FARS2 ZSCAN16 TLR10 TDRD12 RAB28 SCAMP5 ACOXL ADGRL3 MAT1A KLHL32 GCNT2 OR52N2 NLGN1 E2F6 CIMAP2 APLF CCDC179 FAH ADAMTS19 CDKAL1 ANXA10 UBE2L6 CLCA2 CA5B TCERG1L CCDC149 SPON1 PLCZ1 SLC5A4 CCDC6 NLRP14 CDK14 MRPL39 PEX5L MICA FHIT TACR3 FREM1 AK5 KLHL29 KCNB1 HRH2 SYNJ2 CCDC182 LHFPL1 DENND1A MCF2L MAGI2 ROBO1 BAALC SMOC1 PAG1 CDYL2 DNAH9 DIAPH2 MYH15 AFF3 CLCN6 SH3BP4 NAV2 PEAK1 PDIA6 SUSD1 GGT5 FAM78B DYTN LRRFIP1 MAST4 CD6 PLA2G2D NADSYN1 CCDC192 TMEM255B IL1RAPL1 PIK3C2B PTPN14 NME7 TMEM144 CAPN14 NMNAT1 GRID2 LDLRAD4 LRGUK CCDC186 SHC3 CLMP PAX7 CMKLR1 STK32B TSPAN11 FUT9 SASH1 GFI1B SLC30A7 HYLS1 SPP1 MTHFS KIF16B KCNAB1 ROR2 FAT2 ADAMTS3 FAM3C POMGNT2 PTGDR2 PDGFD SLC39A11 WWC2 PLA2G2F TJP2 RANBP3L EFEMP1 CNIH3 LYPD6B VWF HECW1 ABLIM1 GYG2 HBE1 APBA1 FASLG NKAIN2 TMEM231 TPST2 SACS ANXA5 ATP6V1G1 GABRR3 NAPG RERGL AK8 DKK2 ANAPC13 IQCM FHIP1A MYO7B NTRK2 MARCHF1 ASPH UBE2F PALMD CTTN ADAM23 GBGT1 ADAMTS12 PTDSS2 FLVCR1 SLC26A7 NEIL3 TMEM135 VTI1A TERF1 GUCY1B1 MCM9 TSPAN4 DSCAM PLA2R1 PLPP4 PSKH2 KCND3 DNASE2B MAGI3 MFHAS1 CNTN6 TRHDE PLCG2 ADAMTS13 KIRREL3 FSHR LDLRAD3 OR2W1 ATP10B DMRT1 A1CF ANKS1B DNTT COL6A2 PRRX2 CRISP1 NDNF DCHS2 RIT2 FETUB MAP3K19 ERAP1 COL4A3 MGST1 PLEK2 LYRM4 STEAP2 FAM168B CFAP20DC SPAG17 CORO1C FYN DEFB110 NEO1 GTPBP8 TTPA ABTB2 CCDC18 CA3 TRMT9B PRKCH MACROD2 OTOG UXS1 HMCN1 ANKIB1 B3GALT5 PATJ CEACAM1 DLGAP1 FFAR4 FHL5 TMEM254 RAD17 KHDRBS3 TMEM131L EMCN SNAP29 RIPOR2 OR4D5 PTPRM GPRIN3 ZGRF1 PTPRT DMBT1 PLEK DNAAF10 STAB2 ANXA3 STAU2 ANXA4 SP140 MEGF11 MTUS1 UNC5C SLC22A16 OSBPL3 MDGA1 PRSS55 SLC29A3 PTPRD CTIF SDK1 PBX1 ADAM12 F7 AKNA RALYL KEL NAALADL2 VEPH1 KCNB2 NTNG1 BMERB1 ENPP6 COL22A1 CCDC102B THSD4 PHACTR3 C1GALT1 KCNIP4 SYT12 LRRC4C USP40 NTNG2 KCNIP1 NRCAM GMDS NEK10 XDH PATL2 PKD1L1 GRIK1 WDR88 SPATA17 ZNF622 ERBB4 LRBA MYO10 ST3GAL1 RBMS3 CEACAM19 CNTN1 RASA3 ANK2 SH3RF3 TNC EYA4 SCAPER NMNAT2 OR5T1 KRT85 SEL1L SUMF1 CDH12 EFCAB6 KBTBD8 TENM2 SCARA3 ACSL1 THBS4 RNLS RELL1 PLAAT4 ERICH3 AGAP1 WWC1 LAMA3 MYO5B ABLIM2 TFAP2D VSTM2L TTF2 SLIT2 ANO6 LRRC74A DNAH6 CD302 SLC22A15 ELMO1 THAP5 MCPH1 SLC8A1 NIPAL4 MUC20 IMPA1 TNR SPX SUN1 CHST11 NTM SAMM50 TMEFF2 IFTAP B4GALT6 OR5AN1 MAN2B2 RNASET2 SCN11A RRP1 ZKSCAN5 PPP2R2C GREB1 DCBLD2 PDE4D OR8U9 ABCG1 LPAR1 RNF175 NEIL2 CLIC5 TBC1D19 EDRF1 KIAA1671 SPOCK3 KRT74 BBX ITGA2 PLA2G2C TECRL PGM5 TRABD2B TTYH2 SLCO1A2 GRAMD1C PDZRN4 GLDN GSE1 MRGPRG FAM174B FAT3 CFAP44 ATP13A4 TAGLN3 MEP1A GRID1 TAFA1 GFOD1 PPFIBP2 CFI ABCA9 FOXP2 TXNRD1 PRKCI ITGB5 NOX4 LRRC7 COL19A1 ANO5 UNC80 KLHL14 GPATCH2 ZFP91 BTNL2 CCDC69 TGM3 KCND2 CENPC ADGRE1 NDRG1 DPYSL2 TMPRSS2 TYR HEATR4 SEPTIN14 ABCC8 OR10J5 IGSF23 NACC2 NTN4 APCDD1 CAMK1G BACE2 PXDNL CAMTA1 MTNR1B ZHX3 TBC1D8 NIT2 TRPM2 HABP2 MRPL19 KALRN PCDHAC1 DGKD KANK1 ASAH2 UBAC1 AJAP1 KIAA0319 CTSV LINGO2 FNBP1 SGCG ABCC4 TRPV3 KAZN COL6A3 SORL1 UBAC2 BRD9 ANKRD27 SEL1L3 CCHCR1 ANKRD22 SLC36A3 GFRA1 ACSL5 GHITM CPE GABRG3 TRAT1 SIPA1L1 ROBO2 MMP20 NALCN HTR3B QRFPR SRGAP3 RAB18 LY96 STX11 SCGB2A2 ZNF618 MUC2 KLRD1 KHDRBS2 FMN2 DOP1B ABCA12 ADGRV1 CACNA1I ELMOD3 CDS1 ABCA6 PCBP3 TACR1 PAK5 OR9I1 LPCAT1 MICAL2 LALBA WWOX ARL4A PZP DDX60 ZNF385D IGDCC3 CHST9 PAK1IP1 UNC5D CNTNAP4 ANKMY2 CROCC PALM2AKAP2 ADGRL2 PTGR1 MYH11 SLC4A4 STRIT1 ATM SORCS3 RGS6 EPG5 ADGRE3 EEPD1 PPP2R3B MAK16 ADAMTS16 GPC6 LIPI BRINP1 TRAPPC9 CREB5 EPHA7 RASSF5 TIGD3 VWA2 TNIK PAX8 NUP210 SLC46A2 MTTP STAC ST7 COL4A4 NUP155 ITGAV ARHGAP31 ATP5MF BHMT TRANK1 HS2ST1 DNAI2 CYP11A1 PTPRE NXPH1 ANOS1 DSCAML1 RHBDD1 PHLDB2 ABRACL LBR DAB1 OR8J2 DCC VASH2 BECN2 BDKRB1 TEX51 PPP2R2B MBNL1 CDCA2 ZBED8L TMEM268 PDZRN3 MALRD1 ITGA9 ZNF462 CDH17 FNDC3B POLE4 NPPB ANKFN1 OR10A3 ADAMTS5 PDE1C ASB18 ECRG4 ATP2B2 PCNX2 MTUS2 LAMA4 ELSPBP1 HENMT1 OR5J2 SNX29 FBXW2 KIAA0232 CARMIL1 TTLL2 CRLF2 RPH3A DNAH14 SCAF8 VGLL3 PLSCR1 OR2K2 AMPH NT5C1B HECW2 OR52E2 ACSS3 OR5A2 TTR TRPC7 TMCC3 CACNB2 C5 SLC35F3 ARAP1 OR10V1 HCN1 RP1L1 PTPRZ1 RHAG LELP1 OR4P4 COPB2 SEMA5A CDON CTXN2 CD276 DPYD ANKRD6 MAP3K15 WHRN PIK3C2G HLCS DNAJC17 SORCS2 UST TMEM192 TSBP1 GOLGA4 RWDD2B CEP192 GGH PUS10 GYS2

Column: 12864_2023_Article_9390.pdf-15-Gene_s_harboring
Genes (15): TENT5A JSRP1 RP1L1 LOXHD1 BTBD8 EIPR1 SLC2A9 KDELR2 NIBAN3 NCKAP5 PIK3AP1 KLKB1 ARHGEF12 SLMAP TMEM71

Column: 12864_2023_Article_9390.pdf-16-Gene_s_harboring
Genes (18): CAPN15 ZKSCAN5 SLX4 SIPA1L1 CLEC14A ANKRD53 SLAMF8 LTBP2 PUS7 ZBTB21 TOGARAM2 GPR63 IFT140 STAR RAB44 MAEL UBN1 CEP162

Column: 12864_2023_Article_9390.nxml--Predicted_effect_s_of_functional_BSGS
Caption: BSGS for the same breed. A total of 696 such structures were identified across **5**  Breed-specific genomic structures containing functional SNPsTotalmissense variantLOC541568NCKAP5AQP3,NFX1,NOL6KLKB1EIPR1SLMAPNIBAN3JSRP1LOC119863881BTBD8TMEM71PIK3AP1FBXO40,GOLGB1CD300A,OTOP2conservative inframe deletionRP1L1ZKSCAN5UBN1SLX4IFT140CAPN15SIPA1L1LTBP2CEP162LOC119864893,OR56A9GPR63LOC488316ZDHHC1,PLEKHG4PCNX3,SNX32ZBTB21nonsense variantOTOGLLMBR1LCEP152
Genes (23): LTBP2 JSRP1 TMEM71 LMBR1L SLMAP NIBAN3 KLKB1 GPR63 CAPN15 BTBD8 NCKAP5 IFT140 ZKSCAN5 OTOGL PIK3AP1 SLX4 CEP162 UBN1 RP1L1 CEP152 SIPA1L1 ZBTB21 EIPR1
